Paper: PMC11561124
Source: Rummagene, which extracts columns of genes from supplementary tables. Genes are given as human symbols even where the study used another organism, and not in the table's order.

Column: 41598_2024_79149_MOESM1_ESM.xlsx-S3-Table-S3_The_gene_sets_used_in_this_work_for_evaluating_immune_cell_infiltration
Genes (653): ABAT ABCA1 ABCB1 ABCD1 ABTB1 ACADM ACP5 ACTG1 ACTR3 ADA2 ADAM28 ADAM8 ADAMTS12 ADAMTS3 ADGRE1 ADGRE3 ADRM1 AHCYL1 AHCYL2 AHSA1 AIF1 AIM2 AKNA AKR7A3 AKT3 ALCAM ALDH1A2 ALDH3A2 ALDH9A1 ALOX15 AMPD2 AMT ANK1 ANKRD22 ANXA5 APOBEC3A AQP9 ARHGAP15 ARHGAP25 ARL1 ASB2 ASGR1 ASGR2 ATIC ATP5F1A ATP5F1B ATP5MG ATP6V1A ATP6V1B2 AXL B3GALNT1 B3GALT2 B3GAT1 BACH2 BASP1 BBS12 BCL11B BCL2 BCL2L1 BCL6 BIRC3 BIRC5 BLK BRIP1 BST1 BST2 BTN2A2 BTN3A2 BTNL8 C1GALT1C1 C1QB C1QC C1orf162 C1orf54 C2CD4A C2CD4B C5AR2 C5orf15 CA2 CALD1 CAMTA1 CAPG CAPZA1 CARD8 CASP5 CBX6 CCDC88A CCL1 CCL13 CCL14 CCL18 CCL20 CCL21 CCL23 CCL26 CCL3L1 CCL3L3 CCL4 CCL5 CCNA1 CCNB1 CCR2 CCR7 CCR9 CCT6B CD101 CD109 CD14 CD151 CD180 CD19 CD1D CD2 CD200 CD207 CD209 CD22 CD27 CD300LB CD300LF CD302 CD33 CD36 CD37 CD38 CD3D CD3E CD3G CD4 CD40 CD47 CD48 CD52 CD53 CD59 CD6 CD68 CD69 CD7 CD70 CD72 CD79B CD83 CD84 CD86 CD8A CD96 CDA CDC25C CDC5L CDC7 CDH2 CDH3 CDHR1 CDK5 CDK5R1 CEACAM3 CEACAM8 CEBPA CENPF CETN3 CFHR3 CFL1 CFP CHRM3 CHST12 CHST15 CLEC10A CLEC17A CLEC1A CLEC4A CLEC4C CLEC5A CLEC7A CLEC9A CLIC2 CLIC3 CLTB CMA1 CNPY3 CNPY4 CNR1 CNR2 COL23A1 COL4A4 COL5A3 COX7A2L CPA3 CPM CR2 CREB1 CREB3L4 CREB5 CRTAM CRTC2 CRTC3 CRYBB1 CSE1L CSF1 CSF1R CSF2 CSF2RA CSF3R CSNK2A2 CSRP2 CSTA CSTB CTBS CTPS1 CTSD CTSG CTSS CTSZ CXCL1 CXCR1 CXCR2 CXCR4 CXCR6 CYBB CYP27A1 CYP27B1 CYRIA CYTH1 DAB1 DAB2 DACH1 DAPK1 DAPK2 DAXX DAZAP2 DBNL DCAF12 DDX17 DDX55 DEPDC5 DGKH DHFR DLC1 DLEU7 DLL4 DNAJC12 DOC2B DPP4 DPYD DRC2 DUSP14 DUSP2 DUSP6 DYNLL1 DYRK2 EGR3 EIF1 EIF3M EIF4A1 ELMOD3 EMP1 EMP3 ENC1 ENG ENTPD5 ERBB3 ESCO2 ETS1 EVI5 EXO1 EXOC6 F11R F12 FABP1 FABP5 FADD FASLG FBXO30 FCAR FCGR1A FCGR2A FCGR2B FCGR2C FCGR3A FCN1 FCRL1 FCRL2 FCRL3 FCRL5 FCRLA FERMT3 FES FFAR2 FGF18 FGF2 FN1 FOSB FOSL1 FOXP3 FPR1 FPR2 FRAT2 FRMD4A FST FSTL1 FTL FUCA1 FURIN FUT4 FUT5 FZD2 FZR1 GAB3 GABARAP GASK1B GATA2 GATA3 GATM GBP3 GEMIN6 GFPT2 GIPR GLS2 GMPR GNAI1 GNG7 GNLY GPR137B GPR18 GPR183 GPR25 GPR27 GPR65 GPRC5C GPSM3 GPT2 GPX1 GRB2 GREM2 GRIN1 GSTA4 GZMA GZMH GZMK HAL HAVCR1 HDAC9 HDC HDGFL2 HELLS HEY1 HIGD1A HIVEP2 HK3 HLA-DOB HLA-DQA1 HLA-DQA2 HLA-E HNMT HOXA1 HRH1 HS2ST1 HS3ST1 HSD11B1 HSPA4 HSPA6 HSPB6 HTR2B HUNK HVCN1 IARS1 ICAM2 ICAM3 IDH3A IFT80 IGF1 IGF2 IGFBP5 IGSF6 IKZF1 IL10RB IL12A IL17A IL17C IL17F IL17RA IL17RC IL17RE IL18BP IL21R IL23A IL26 IL2RB IL32 IL3RA IL4R IL5RA ILDR1 INKA2 INPP5F IRAG2 IRF1 ISM2 ITGA2B ITGA4 ITGA9 ITGAL ITGAM ITGB4 ITIH2 ITK IVNS1ABP KANK2 KDM4C KIF11 KIR2DL1 KIR2DL2 KIR2DL3 KIR2DS1 KIR2DS2 KIR2DS4 KIR2DS5 KIR3DL1 KIR3DL2 KIRREL3 KLHL21 KLHL7 KLRC1 KLRF1 KLRG1 KNTC1 KRT23 KRT80 KRT86 L1CAM LAIR2 LAMC1 LAMP2 LAMP3 LCK LCORL LDB3 LGALS1 LGMN LILRA5 LILRB5 LIPA LMNB1 LONRF3 LRP1 LRRC32 LRRC42 LST1 LTC4S MAGED1 MAK MAN1B1 MAPK7 MARCKSL1 MARCO MBP MC5R MDH1 METRNL METTL21A MFAP3L MGAM MICA MICAL3 MICB MINPP1 MLST8 MMD MMP12 MMP15 MMP25 MNDA MOCOS MPL MPZL1 MRC1 MS4A1 MS4A2 MS4A6A MSRB1 MYL6B NAA16 NCAM1 NCF1 NCR1 NCR2 NFATC2IP NIBAN3 NKG7 NME8 NOS2 NOTCH3 NPL NR4A3 NRP1 NRP2 NUCB2 NUF2 OFD1 OGT OSBPL1A P2RX5 P2RY10 P2RY14 PARVG PDCD1 PDCD1LG2 PDCD6 PDE4B PDE6C PDIA4 PDPN PELO PHLDA1 PHRF1 PIK3IP1 PILRA PKD2L2 PLA2G4A PLAU PLEK PNOC PNPLA6 PORCN PQBP1 PRC1 PRDX1 PROK2 PRSS23 PSAP PSAT1 PSMC4 PTGDR2 PTGER2 PTGES2 PTGIR PTGS2 PTRH2 RAB1A RAB27B RAB38 RAE1 RAET1E RALB RBMS3 RCSD1 RDX RETNLB RETREG1 RGS1 RGS16 RHOA RNASE2 RNASE3 RNF125 RNF141 RPL37A RPS24 RPS7 RPS9 RRAGD RRP12 RTKN2 RUBCN RYR1 S100A12 S100A4 S100A8 S100A9 SAMSN1 SAV1 SDCBP SEC14L1 SELE SELL SELP SERTAD2 SH2D6 SH3KBP1 SIGLEC10 SIGLEC5 SIGLEC7 SIGLEC8 SIGLEC9 SIRPA SIT1 SKAP1 SLA SLAMF9 SLC15A3 SLC18A2 SLC25A37 SLC35B3 SLC6A4 SLC7A7 SMCO4 SNURF SP100 SPCS3 SPIB SPP1 SRA1 ST3GAL6 ST8SIA4 STAB1 STAC STAP1 STEAP4 SYNM TACSTD2 TAGAP TBX21 TCL1A TEX264 THBD THUMPD2 TIGIT TIMM13 TLR8 TMBIM6 TMED2 TMPRSS3 TNFAIP2 TNFRSF10C TNFRSF17 TNFRSF1A TNFRSF6B TNFSF14 TNIP2 TOGARAM2 TRAF1 TRAF3IP2 TRAT1 TREM1 TREM2 TREML1 TREML4 TSLP TXNIP TYRO3 UBASH3A UBD UPK3A UPP1 VCAM1 VNN1 VNN2 WNT5B XPO6 YBX2 ZAP70 ZCCHC2 ZEB2

Column: 41598_2024_79149_MOESM1_ESM.xlsx-S5-Unnamed_1
Genes (118): ACTA2 ACTG2 ADAM12 ADAM19 AHR AXL B2M BTLA CCN2 CD160 CD2 CD226 CD244 CD27 CD274 CD28 CD40 CD40LG CD58 CD70 CD8A CDH1 CDH5 CLDN3 CLDN4 CLDN7 CNN1 COL4A1 CTLA4 CTPS1 CXCL10 CXCL9 DDX4 FAP FOXF1 FSTL3 GATA6 GPR146 GZMA GZMB HAVCR2 HLA-A HLA-B HLA-C HLA-DMA HLA-DMB HLA-DOA HLA-DOB HLA-DPA1 HLA-DPB1 HLA-DQA1 HLA-DQA2 HLA-DQB1 HLA-DQB2 HLA-DRA HLA-DRB1 HLA-DRB5 HLA-E HLA-F HSPB1 ICOS ICOSLG IFIT1 IFIT2 IFIT3 IFNG IGFBP3 IRF7 ISG20 LAG3 LAIR1 LGALS9 LOXL2 MX1 MX2 NECTIN3 PDCD1 PDCD1LG2 PRF1 PXDC1 RFLNB ROR2 RSAD2 SELP SEMA7A SH3PXD2A SLAMF1 SOX17 SOX18 SOX9 TAGLN TAP1 TAP2 TBX21 TEK TGFBI TIGIT TNFRSF18 TNFRSF25 TNFRSF4 TNFRSF8 TNFRSF9 TNFSF10 TNFSF14 TNFSF15 TNFSF18 TNFSF4 TNFSF8 TNFSF9 TNS1 TPM1 TWIST1 TWIST2 VIM VSIR WNT5A ZEB1 ZEB2
